Gene lists read by software from the paper's tables and supplementary files (Rummagene). Names were converted to human gene symbols, whatever the organism studied; row order is not kept.

Genes (20): ALDH3A1, CXCL10, CYP7B1, DIRAS3, HERC5, HERC6, IFI44L, IL34, MX1, MX2, OAS1, RORB, SLC39A8, SLC7A14, TGFB3, TNFSF13B, TRABD2B, TSPAN2, VCAM1, XAF1
Column: 41598_2020_Article_67167.nxml--Gene_Symbol
Caption: by genomics. To this end, gingival fibroblasts were either treated with PRF lysates for **2**  Down-regulated genes with at least 5x changes in oral fibroblasts exposed to PRF lysatesIFI44LMX1CXCL10MX2OAS1XAF1SLC7A14HERC5LOC728613DIRAS3TSPAN2LOC284412TRABD2BRORBIL34CYP7B1HERC6ADAMTS9-AS2VCAM1TNFSF13BTGFB3ALDH3A1SLC39A8

Genes (1208): A1BG, A2M, AARS1, ABCC4, ABHD14B, ABHD16A, ABI1, ABRACL, ACADVL, ACBD3, ACLY, ACO1, ACO2, ACP1, ACSS3, ACTB, ACTBL2, ACTC1, ACTN1, ACTN3, ACTN4, ACTR1A, ACTR2, ACTR3, ADAM10, ADARB1, ADCY6, ADD1, ADH5, ADH6, ADIPOQ, ADSL, AFM, AGAP1, AGT, AHCY, AHNAK, AHSG, AIFM1, AJUBA, AK1, AK2, AKR1A1, AKR7A2, ALAD, ALB, ALDOA, ALDOC, ALK, ALOX12, ALYREF, AMBP, AMOT, AMPD2, ANK1, ANO6, ANXA1, ANXA11, ANXA2, ANXA3, ANXA5, ANXA6, ANXA7, AP1B1, AP1G1, AP1M1, AP2A1, AP3D1, AP4S1, AP5Z1, APCS, APMAP, APOA1, APOA4, APOB, APOBR, APOC1, APOC3, APOE, APOF, APOH, APOL1, APOM, APP, APRT, AQR, ARAP1, ARCN1, ARF1, ARF4, ARF5, ARF6, ARHGAP1, ARHGAP18, ARHGAP39, ARHGAP6, ARHGDIA, ARHGDIB, ARHGEF7, ARL1, ARL6IP5, ARL8B, ARPC1B, ARPC2, ARPC3, ARPC4, ARPC5, ARRB1, ASAH1, ASAP1, ASL, ATE1, ATG12, ATIC, ATL1, ATL3, ATP1A1, ATP1B3, ATP2A2, ATP2A3, ATP5F1A, ATP5F1B, ATP5F1C, ATP5F1D, ATP5MG, ATP5PD, ATP6V1A, ATP8A1, ATRN, ATXN3, AZGP1, AZU1, B2M, BAG6, BANF1, BAX, BCAP29, BCAP31, BCHE, BCL2L1, BID, BIN2, BLMH, BLVRA, BLVRB, BNIPL, BPGM, BPIFA1, BRCA2, BRF1, BRSK1, BSG, BSN, BTBD16, BTD, BTF3L4, BTK, BZW2, C1QA, C1QB, C1QBP, C1QC, C1R, C1S, C1orf159, C1orf198, C2, C3, C4A, C4BPA, C4BPB, C5, C6, C7, C8A, C8B, C8G, C9, CA1, CA2, CAB39, CACNA1F, CALD1, CALR, CALU, CAMK1, CAMP, CAND1, CANX, CAP1, CAPN1, CAPNS1, CAPZA1, CAPZA2, CAPZB, CARD9, CARHSP1, CASP3, CASP6, CASS4, CAT, CCDC141, CCDC81, CCL5, CCNB3, CCS, CCT2, CCT3, CCT4, CCT5, CCT6A, CCT7, CCT8, CD109, CD14, CD151, CD226, CD2AP, CD36, CD46, CD47, CD55, CD5L, CD84, CDC23, CDC37, CDC42, CDC42BPB, CDC5L, CDC73, CDK5RAP3, CDS2, CDV3, CEP170, CETP, CFH, CFHR1, CFHR2, CFHR5, CFI, CGA, CGB1, CHN2, CKAP5, CKM, CLDN5, CLEC1B, CLEC3B, CLIC1, CLIC4, CLIC5, CLINT1, CLTA, CLTC, CLU, CMIP, CMPK1, CMTM5, CMTM6, CNDP1, CNDP2, CNN2, CNN3, CNPY2, CNST, COL2A1, COL6A6, COLEC10, COMT, COPA, COPB1, COPB2, COPG1, COPS5, COPS8, CORO1A, CORO1B, CORO1C, COTL1, COX4I1, COX5A, COX7A2, COX7C, COXFA4, CP, CPB2, CPN1, CPN2, CPNE7, CPT1A, CRACD, CRK, CRKL, CRLF3, CRP, CRTAC1, CRYAB, CS, CSK, CSRP1, CST3, CST6, CSTB, CTPS2, CTSA, CTSC, CTSG, CTSK, CTTN, CUL1, CUTA, CYB5B, CYB5R1, CYB5R3, CYCS, CYFIP1, CYTH1, DAAM1, DAPP1, DARS1, DBH, DBI, DBN1, DBNL, DCD, DCTN2, DCTN3, DCXR, DDOST, DECR1, DEF8, DGKB, DGKK, DHX35, DIP2B, DLD, DLST, DNAH12, DNAH3, DNAJB1, DNAJB11, DNAJB2, DNAJC17, DNM1L, DOK3, DPT, DPYSL2, DRC11, DSTN, DTD1, DUSP3, DYNLL1, EAPP, ECH1, ECHS1, ECM1, EDC3, EEF1A1, EEF1B2, EEF1G, EEF2, EFEMP1, EHD1, EHD3, EIF2S1, EIF2S3, EIF4A1, EIF4B, EIF4G2, EIF5A, ELANE, EMD, EMILIN1, EML2, ENDOD1, ENO1, ENO2, EPB41, EPB41L3, EPS15, EPX, ERAP1, ERBB2, ERCC4, ERCC6L2, ERP29, ERP44, ESAM, ESD, ESYT1, ETFA, ETFB, EXOC3L4, EXOC4, EXOC5, F10, F11R, F12, F13A1, F13B, F2, F2RL3, F9, FABP5, FAH, FAM162A, FAM177A1, FAM50A, FANCM, FASN, FBLN1, FCER1G, FCGBP, FCGR2A, FCN2, FCN3, FDPS, FERMT3, FETUB, FGA, FGB, FGG, FGL1, FH, FHL1, FHOD1, FIS1, FKBP1A, FKBP2, FLII, FLNA, FLOT1, FN1, FN3K, FOXK2, FYN, G6PD, GALE, GANAB, GAPDH, GC, GCA, GCLM, GDI1, GDI2, GET3, GFPT2, GFRA2, GIPC1, GLB1, GLUD1, GMFG, GMPR, GNA13, GNAI2, GNAI3, GNAQ, GNAZ, GNB1, GNB2, GOLT1B, GOT2, GP1BA, GP5, GP6, GP9, GPCPD1, GPD2, GPLD1, GPR150, GPX1, GPX3, GRAP2, GRB2, GRIN3B, GSN, GSPT1, GSR, GSS, GSTK1, GSTM1, GSTM3, GSTO1, GSTP1, GTPBP2, GYG1, H1-3, H1-5, H2AX, H2BC15, HABP2, HADHA, HADHB, HBB, HBD, HBG1, HCLS1, HDGF, HDHD2, HEBP2, HGFAC, HINT2, HK1, HLA-A, HLA-B, HLA-C, HLTF, HMGCR, HNRNPA2B1, HNRNPD, HNRNPH1, HNRNPK, HNRNPR, HNRNPU, HP, HP1BP3, HPCAL1, HPR, HPRT1, HPSE, HPX, HRG, HSD17B10, HSD17B4, HSP90AA1, HSP90AB1, HSP90B1, HSPA4, HSPA5, HSPA6, HSPA8, HSPA9, HSPB1, HSPD1, HSPE1, HSPH1, HYDIN, HYOU1, ICAM2, IDH1, IDH2, IFT81, IGDCC3, IGF2, IGFALS, IGLL1, IGLL5, IMMT, IMPA1, INF2, IPO5, IPO7, IQGAP2, ISOC1, ITFG1, ITGA2, ITGA2B, ITGA6, ITGAM, ITGB1, ITGB3, ITIH1, ITIH2, ITIH3, ITIH4, ITK, ITPRID2, IWS1, JAM3, KALRN, KCNK12, KIAA0513, KIF13A, KIF1B, KIF2A, KIF5A, KIT, KNG1, KPNB1, KRT1, KRT10, KRT13, KRT17, KRT2, KRT6B, KRT73, KRT8, KRT85, KRT9, KSR1, LAMA4, LAMP1, LAMP2, LAMTOR1, LAMTOR3, LAMTOR5, LAP3, LASP1, LBP, LCAT, LCN2, LCP1, LCP2, LDHA, LDHB, LGALS1, LGALS3BP, LGALSL, LGMN, LIMA1, LIMS1, LMAN1, LMAN2, LMO7, LPA, LPIN3, LRBA, LRG1, LRRC59, LRRFIP1, LRRFIP2, LSP1, LTBP1, LTF, LUM, LYN, LYPLA1, LYZ, LZIC, M6PR, MADD, MAML3, MANF, MAOB, MAP1A, MAPK1, MAPK14, MAPRE1, MAPRE2, MASP1, MASP2, MAVS, MBL2, MCFD2, MCU, MDH1, MDH2, ME2, MED15, METAP1, MGLL, MGP, MIEN1, MIF, MLEC, MMP9, MMRN1, MNDA, MOB1B, MORC1, MPDU1, MPO, MPP1, MPST, MRPL19, MSI2, MSN, MSRA, MST1, MT-CO2, MTAP, MTDH, MTMR12, MUC16, MUC19, MUC4, MYADM, MYCT1, MYH15, MYH9, MYL9, MYLK, MYO18A, MYO7B, NACA, NAP1L1, NAP1L4, NAPA, NAPG, NBEAL2, NCK2, NDUFAB1, NDUFV1, NEDD8, NENF, NES, NEXN, NHERF1, NID1, NINJ1, NIPSNAP3A, NME1, NME1-NME2, NNT, NPEPPS, NR1D2, NRAS, NRBF2, NRGN, NSF, NSFL1C, NTAQ1, NUCB1, NUCB2, NUP188, NUP210, NUTF2, NXPE4, NXPH4, OGFR, OIT3, ORM1, ORM2, OSTF1, OTOF, OTUB1, OXCT1, OXSR1, P2RX1, P4HB, PA2G4, PACS1, PACSIN2, PADI4, PAFAH1B1, PAFAH1B2, PAICS, PAIP2, PARK7, PARVB, PCBP1, PCBP2, PCDHA6, PCMT1, PCOLCE, PCSK6, PCYOX1L, PDCD10, PDCD6IP, PDE4DIP, PDE5A, PDIA3, PDIA4, PDIA5, PDIA6, PDLIM1, PDLIM5, PDLIM7, PEBP1, PF4, PF4V1, PFKL, PFKP, PFN1, PGD, PGK1, PGLS, PGLYRP2, PGM1, PGM2, PGRMC1, PGRMC2, PHB1, PHB2, PHC2, PHF20L1, PI16, PIKFYVE, PIN1, PIP, PIP4K2A, PKM, PLCB1, PLEC, PLEK, PLG, PLP2, PLTP, PLXDC2, PMVK, PNP, POLDIP2, PON1, POTEE, PPBP, PPFIBP1, PPIA, PPIB, PPIF, PPIP5K2, PPM1A, PPM1F, PPME1, PPP1CA, PPP1CB, PPP1R12A, PPP1R14A, PPP1R7, PPP2CB, PPP2R1A, PPP2R2D, PPP3CA, PPP3R1, PPP6R3, PPRC1, PRDM5, PRDX1, PRDX2, PRDX3, PRDX4, PRDX5, PRDX6, PRKACA, PRKAR1A, PRKAR2B, PRKCB, PRKCD, PRKCSH, PRKG1, PRNP, PROC, PROS1, PRPS2, PRRC2C, PRSS2, PRSS3, PRTN3, PSMA1, PSMA2, PSMA3, PSMA4, PSMA5, PSMA7, PSMB1, PSMB2, PSMB4, PSMB8, PSMC1, PSMC4, PSMC6, PSMD11, PSMD2, PSMD7, PSME1, PSME3, PSME4, PSMF1, PSTPIP2, PTGS1, PTK2, PTP4A2, PTPN12, PTPN5, PTPN6, PTPRH, PTTG1IP, PYGB, PYGL, PZP, QSOX1, RAB10, RAB11B, RAB11FIP5, RAB14, RAB18, RAB1A, RAB1B, RAB21, RAB27B, RAB2B, RAB32, RAB37, RAB5B, RAB5C, RAB6A, RAB6B, RAB7A, RAB8A, RAB8B, RAC1, RAC2, RAD21, RAD23B, RALB, RANBP1, RANBP2, RAP1A, RAP1B, RAP1GAP2, RAP1GDS1, RAP2B, RARG, RASA3, RASGRP2, RBM15, RBM20, RBP4, RCN2, RDH11, REEP5, RENBP, RGCC, RGS10, RGS18, RHOA, RHOB, RHOC, RHOF, RNASE2, RNASE3, RNH1, ROCK2, RPL7, RPLP1, RPLP2, RPN1, RPN2, RPS12, RPS16, RPS27A, RPS6KA3, RRAS, RSPH3, RSU1, RTN1, RTN3, RTN4, RTN4IP1, RUVBL1, RUVBL2, S100A4, S100A6, S100A7, S100A8, S100A9, SAA2-SAA4, SACM1L, SAR1A, SCARF1, SCFD1, SCLT1, SCYL2, SDHA, SELENBP1, SELP, SEPTIN11, SEPTIN5, SEPTIN6, SERBP1, SERPINA1, SERPINA10, SERPINA3, SERPINA4, SERPINA5, SERPINA6, SERPINA7, SERPINB1, SERPINB6, SERPINB9, SERPINC1, SERPIND1, SERPINE1, SERPINF1, SERPINF2, SERPING1, SFMBT2, SH3BGRL, SH3BGRL2, SH3BGRL3, SH3GLB1, SH3TC2, SHANK1, SHBG, SHC1, SIVA1, SKAP2, SLC25A3, SLC25A5, SLC25A6, SLC2A1, SLC2A3, SLC44A2, SLC4A1, SLC4A8, SLC6A9, SLC9A1, SLC9A9, SLIT1, SLK, SLMAP, SLPI, SMC4, SMTN, SNAP23, SNAP29, SNCA, SND1, SOD1, SPARC, SPATA31G1, SPG11, SPINK5, SPTB, SRC, SRGN, SSBP1, SSR4, ST13, ST8SIA1, STAM, STAM2, STIM1, STIP1, STK24, STK3, STOM, STON2, STRAP, STRN, STRN3, STT3B, STX11, STX4, STX7, STXBP2, STXBP3, SUB1, SULT1A1, SUPV3L1, SURF4, SYAP1, SYK, SYNC, SYNE1, SYPL1, SYTL4, TAGLN2, TAGLN3, TALDO1, TAMALIN, TAPBP, TARS3, TATDN3, TBC1D13, TBCA, TBCB, TBR1, TBX15, TBXAS1, TCP1, TDRD10, TENM3, TERF2IP, TF, TFRC, TGFB1, TGFBI, THBS1, TIMP1, TJP2, TKT, TLN1, TLN2, TM9SF2, TMBIM1, TMED10, TMED2, TMED5, TMED9, TMEM109, TMEM123, TMEM198, TMEM40, TMEM43, TMEM63A, TMEM67, TMOD3, TMSB4X, TMX1, TMX3, TNFRSF1A, TNIK, TNN, TNPO1, TNRC6B, TOLLIP, TOM1L2, TOR4A, TPI1, TPM1, TPM2, TPM3, TPM4, TPP1, TPP2, TPT1, TRA2A, TRAK1, TREML1, TRNT1, TSC2, TSGA10IP, TSN, TST, TTC12, TTN, TTR, TTYH3, TUBA1A, TUBA1C, TUBA4A, TUBAL3, TUBB, TUBB1, TUBB4B, TUFM, TWF2, TXN, TXN2, TXNDC5, TXNL1, TYMP, UBA1, UBA7, UBASH3B, UBE2J1, UBE2L3, UBE2M, UBE2N, UBE2O, UFM1, UGGT1, UGP2, UNC13D, UQCRB, UQCRC1, UQCRC2, UQCRH, UROD, USH2A, USO1, USP14, USP37, USP47, USP5, VAMP3, VAMP8, VAPA, VAPB, VASN, VASP, VAT1, VCL, VCP, VDAC1, VDAC2, VDAC3, VIL1, VIM, VIPAS39, VPS13A, VPS13C, VPS35, VTA1, VTI1B, VTN, VWF, WARS1, WAS, WBP2, WDFY1, WDR1, WDR3, WDR44, WDR47, WDR87, WIPF1, WWP2, XPNPEP1, XPO1, YARS1, YOD1, YWHAB, YWHAE, YWHAG, YWHAH, YWHAQ, YWHAZ, ZBTB40, ZFP37, ZNF160, ZNF185, ZNF493, ZNF512, ZNF618, ZNF646, ZNF774, ZYX
Column: 41598_2020_67167_MOESM2_ESM.xlsx-All_proteins-Gene_Symbol
Caption: Supplementary Data

Paper: PMC7311486
